Gene lists read by software from the paper's tables and supplementary files (Rummagene). Names were converted to human gene symbols, whatever the organism studied; row order is not kept.

Genes (19): TLR4, PATJ, MYC, LRPAP1, IGF1R, PDE11A, MAGED1, ACO1, OR1E2, RAD9A, TMBIM6, CCNT1, ANKRD60, KALRN, KCNV1, ISYNA1, ADORA1, GPR132, MAX
Column: 1471-2164-11-175.nxml--Symbol
Caption: (nucleotides 2-8) seed sequences of the 20 highest scoring siRNAs from our screen (Table **1**)  Seeds and Confirmation status of the top 20 siRNAsTEGTISYNA1CCNT1ACO1HAPIPLRPAP1INADLOR1E2GPR132RAD9ATLR4ADORA1MAXMAGED1IGF1RPDE11AKCNV1C20orf86MYCLOC402037

Paper: PMC2996961
